Paper: PMC6467893 (part 2 of 9)
Gene lists read by software from the paper's tables and supplementary files (Rummagene). Names were converted to human gene symbols, whatever the organism studied; row order is not kept.

Column: 41467_2019_9762_MOESM15_ESM.xlsx-Fig1a-Unnamed_35
Caption: Patient clinical data (deidentified) were provided in the Supplementary Data **1**  Source Data
Genes (10): ADAMTS17, CD1D, CDC42EP4, MTX2, PKHD1, RAB3A, SAXO6, SUB1, TEX29, TSGA10

Column: 41467_2019_9762_MOESM15_ESM.xlsx-Fig1a-Unnamed_36
Caption: Patient clinical data (deidentified) were provided in the Supplementary Data **1**  Source Data
Genes (10): CCDC107, CD1E, LMAN2L, NAT9, NCKAP1, NUP107, PDZD2, POLH, SPACA7, UPF1

Column: 41467_2019_9762_MOESM15_ESM.xlsx-Fig1a-Unnamed_37
Caption: Patient clinical data (deidentified) were provided in the Supplementary Data **1**  Source Data
Genes (10): CD247, CERS3, FER1L5, NNT, OLA1, PPP2R5D, RFX1, SAP30BP, SPATA31F1, SRGAP1

Column: 41467_2019_9762_MOESM15_ESM.xlsx-Fig1a-Unnamed_38
Caption: Patient clinical data (deidentified) were provided in the Supplementary Data **1**  Source Data
Genes (9): CD5L, CHAMP1, LLPH, NEURL3, NT5C, PDE11A, PTK7, RPL18A, TTC33

Column: 41467_2019_9762_MOESM15_ESM.xlsx-Fig1a-Unnamed_39
Caption: Patient clinical data (deidentified) were provided in the Supplementary Data **1**  Source Data
Genes (10): AMACR, CD48, CDR2L, FAM221B, FKBP7, HELB, LYG1, PRPH2, SLC1A6, TMEM255B

Column: 41467_2019_9762_MOESM15_ESM.xlsx-Fig1a-Unnamed_40
Caption: Patient clinical data (deidentified) were provided in the Supplementary Data **1**  Source Data
Genes (9): C12orf56, CHRNB2, MAP3K20, MITD1, MRPS7, NIPBL, OR13J1, RHAG, SLC5A5

Column: 41467_2019_9762_MOESM15_ESM.xlsx-Fig1a-Unnamed_41
Caption: Patient clinical data (deidentified) were provided in the Supplementary Data **1**  Source Data
Genes (10): CKS1B, DNAJC10, HRCT1, JPT1, OR4F6, RAB3IP, RAI14, SRF, TPM4, TRIM43

Column: 41467_2019_9762_MOESM15_ESM.xlsx-Fig1a-Unnamed_42
Caption: Patient clinical data (deidentified) were provided in the Supplementary Data **1**  Source Data
Genes (10): BEST3, C2orf15, CLK2, FBXO4, MSMP, OR4F15, SDK2, TBCC, UBA52, ZC3H15

Column: 41467_2019_9762_MOESM15_ESM.xlsx-Fig1a-Unnamed_43
Caption: Patient clinical data (deidentified) were provided in the Supplementary Data **1**  Source Data
Genes (10): CIMIP2B, COPA, CWC22, DROSHA, FAM174B, GPAT2, KICS2, SLC38A12, TFAP2B, ZNF14

Column: 41467_2019_9762_MOESM15_ESM.xlsx-Fig1a-Unnamed_44
Caption: Patient clinical data (deidentified) were provided in the Supplementary Data **1**  Source Data
Genes (7): CRABP2, CRISP2, ITPRIPL1, MTNAP1, PLEKHA3, SLC45A2, ZNF708

Column: 41467_2019_9762_MOESM15_ESM.xlsx-Fig1a-Unnamed_45
Caption: Patient clinical data (deidentified) were provided in the Supplementary Data **1**  Source Data
Genes (8): CRP, FAHD2B, GPRC5C, MSRB3, RXFP3, SCRN3, VEGFA, ZNF85

Column: 41467_2019_9762_MOESM15_ESM.xlsx-Fig1a-Unnamed_46
Caption: Patient clinical data (deidentified) were provided in the Supplementary Data **1**  Source Data
Genes (8): CTSK, LNPK, MIF4GD, PLA2G7, RASSF3, VWA3B, ZFR, ZNF90

Column: 41467_2019_9762_MOESM15_ESM.xlsx-Fig1a-Unnamed_47
Caption: Patient clinical data (deidentified) were provided in the Supplementary Data **1**  Source Data
Genes (8): ANKRD23, CASKIN2, CDCA7, CTSS, DPY19L2, ELL, MTMR12, TFEB

Column: 41467_2019_9762_MOESM15_ESM.xlsx-Fig1a-Unnamed_48
Caption: Patient clinical data (deidentified) were provided in the Supplementary Data **1**  Source Data
Genes (8): CYP4F2, DPT, LRRC10, LYG2, SESTD1, SLC25A19, SUPT3H, WDR70

Column: 41467_2019_9762_MOESM15_ESM.xlsx-Fig1a-Unnamed_49
Caption: Patient clinical data (deidentified) were provided in the Supplementary Data **1**  Source Data
Genes (6): BRIX1, ECM1, GCM1, RFXANK, UBE2O, ZNF804A

Column: 41467_2019_9762_MOESM15_ESM.xlsx-Fig1a-Unnamed_50
Caption: Patient clinical data (deidentified) were provided in the Supplementary Data **1**  Source Data
Genes (7): C5orf22, CRACDL, DNAI2, EFNA1, IFT70A, KCNK5, STX10

Column: 41467_2019_9762_MOESM15_ESM.xlsx-Fig1a-Unnamed_51
Caption: Patient clinical data (deidentified) were provided in the Supplementary Data **1**  Source Data
Genes (7): ANKRD36, AP1M1, CCL28, EFNA3, MRPL38, NCR2, OSBPL6

Column: 41467_2019_9762_MOESM15_ESM.xlsx-Fig1a-Unnamed_52
Caption: Patient clinical data (deidentified) were provided in the Supplementary Data **1**  Source Data
Genes (7): ARMC7, ASTL, EFNA4, F2RL3, GOLPH3, MED20, NUP35

Column: 41467_2019_9762_MOESM15_ESM.xlsx-Fig1a-Unnamed_53
Caption: Patient clinical data (deidentified) were provided in the Supplementary Data **1**  Source Data
Genes (7): COA5, ENSA, LPAR2, RBM45, RHBDF2, SLC25A27, TMEM267

Column: 41467_2019_9762_MOESM15_ESM.xlsx-Fig1a-Unnamed_54
Caption: Patient clinical data (deidentified) were provided in the Supplementary Data **1**  Source Data
Genes (6): AGXT2, CRLF1, DUSP19, ETV3, NUP85, POLR1C

Column: 41467_2019_9762_MOESM15_ESM.xlsx-Fig1a-Unnamed_55
Caption: Patient clinical data (deidentified) were provided in the Supplementary Data **1**  Source Data
Genes (5): CPLANE1, F5, MAD2L1BP, MED26, MYO15B

Column: 41467_2019_9762_MOESM15_ESM.xlsx-Fig1a-Unnamed_56
Caption: Patient clinical data (deidentified) were provided in the Supplementary Data **1**  Source Data
Genes (6): FCER1A, HOMER3, NPR3, QRICH2, TRAM2, ZNF385B

Column: 41467_2019_9762_MOESM15_ESM.xlsx-Fig1a-Unnamed_57
Caption: Patient clinical data (deidentified) were provided in the Supplementary Data **1**  Source Data
Genes (6): CUL7, FCER1G, IL27RA, PARP8, PPP1R1C, VCF1

Column: 41467_2019_9762_MOESM15_ESM.xlsx-Fig1a-Unnamed_58
Caption: Patient clinical data (deidentified) were provided in the Supplementary Data **1**  Source Data
Genes (5): FCGR1A, GDF15, GPR155, RCAN2, SPEF2

Column: 41467_2019_9762_MOESM15_ESM.xlsx-Fig1a-Unnamed_59
Caption: Patient clinical data (deidentified) were provided in the Supplementary Data **1**  Source Data
Genes (5): ADAMTS12, CRISP3, FAM171B, FBF1, TECR

Column: 41467_2019_9762_MOESM15_ESM.xlsx-Fig1a-Unnamed_60
Caption: Patient clinical data (deidentified) were provided in the Supplementary Data **1**  Source Data
Genes (7): AKT1, CARD6, DNPH1, FCGR2A, HNRNPA3, IER2, UNK

Column: 41467_2019_9762_MOESM15_ESM.xlsx-Fig1a-Unnamed_61
Caption: Patient clinical data (deidentified) were provided in the Supplementary Data **1**  Source Data
Genes (7): CCDC141, CKB, CNPY3, FCGR2B, LMBRD2, SUGP2, TRIM47

Column: 41467_2019_9762_MOESM15_ESM.xlsx-Fig1a-Unnamed_62
Caption: Patient clinical data (deidentified) were provided in the Supplementary Data **1**  Source Data
Genes (6): C1QTNF3, CRIP1, DDX39A, FCGR3A, FRS3, OTOP2

Column: 41467_2019_9762_MOESM15_ESM.xlsx-Fig1a-Unnamed_63
Caption: Patient clinical data (deidentified) were provided in the Supplementary Data **1**  Source Data
Genes (6): AKAP8, CRIP2, EMB, FCGR3B, SLC22A7, TTYH2

Column: 41467_2019_9762_MOESM15_ESM.xlsx-Fig1a-Unnamed_64
Caption: Patient clinical data (deidentified) were provided in the Supplementary Data **1**  Source Data
Genes (7): APOBEC2, B3GNT3, CYGB, DIO3, EVX2, FDPS, MROH2B

Column: 41467_2019_9762_MOESM15_ESM.xlsx-Fig1a-Unnamed_65
Caption: Patient clinical data (deidentified) were provided in the Supplementary Data **1**  Source Data
Genes (6): CAPN11, DYNC1H1, EGFLAM, FLG, KLF2, RNF157

Column: 41467_2019_9762_MOESM15_ESM.xlsx-Fig1a-Unnamed_66
Caption: Patient clinical data (deidentified) were provided in the Supplementary Data **1**  Source Data
Genes (7): CERKL, CILK1, EIF5, FMO5, IFI30, NADK2, USH1G

Column: 41467_2019_9762_MOESM15_ESM.xlsx-Fig1a-Unnamed_67
Caption: Patient clinical data (deidentified) were provided in the Supplementary Data **1**  Source Data
Genes (6): ACKR1, CD300LB, CHERP, EML1, ENPP4, UGT3A1

Column: 41467_2019_9762_MOESM15_ESM.xlsx-Fig1a-Unnamed_68
Caption: Patient clinical data (deidentified) were provided in the Supplementary Data **1**  Source Data
Genes (7): BRF1, CAPSL, CERS1, CUL9, FSIP2, GBA1, KIF19

Column: 41467_2019_9762_MOESM15_ESM.xlsx-Fig1a-Unnamed_69
Caption: Patient clinical data (deidentified) were provided in the Supplementary Data **1**  Source Data
Genes (5): CD300LF, DNAJC21, GIPC1, HSP90AA1, UBR2

Column: 41467_2019_9762_MOESM15_ESM.xlsx-Fig1a-Unnamed_70
Caption: Patient clinical data (deidentified) were provided in the Supplementary Data **1**  Source Data
Genes (6): DAAM2, GJA5, HACL2, JAG2, PJVK, TTC23L

Column: 41467_2019_9762_MOESM15_ESM.xlsx-Fig1a-Unnamed_71
Caption: Patient clinical data (deidentified) were provided in the Supplementary Data **1**  Source Data
Genes (5): BICRAL, CYP4F8, GJA8, KLC1, TRIM65

Column: 41467_2019_9762_MOESM15_ESM.xlsx-Fig1a-Unnamed_72
Caption: Patient clinical data (deidentified) were provided in the Supplementary Data **1**  Source Data
Genes (6): CD2AP, COPE, HDGF, MARK3, UGT3A2, UNC13D

Column: 41467_2019_9762_MOESM15_ESM.xlsx-Fig1a-Unnamed_73
Caption: Patient clinical data (deidentified) were provided in the Supplementary Data **1**  Source Data
Genes (5): ADGRL1, HSPA6, PPP2R5C, SP9, ZNF318

Column: 41467_2019_9762_MOESM15_ESM.xlsx-Fig1a-Unnamed_75
Caption: Patient clinical data (deidentified) were provided in the Supplementary Data **1**  Source Data
Genes (6): HID1, IFI16, MAST3, RICTOR, TNFAIP2, USP49

Column: 41467_2019_9762_MOESM15_ESM.xlsx-Fig1a-Unnamed_76
Caption: Patient clinical data (deidentified) were provided in the Supplementary Data **1**  Source Data
Genes (6): FBXO9, FCHO1, IL6R, RIMOC1, TRAF3, TSEN54

Column: 41467_2019_9762_MOESM15_ESM.xlsx-Fig1a-Unnamed_77
Caption: Patient clinical data (deidentified) were provided in the Supplementary Data **1**  Source Data
Genes (6): GNMT, ILF2, PLCXD3, SIN3B, UBALD2, WARS1

Column: 41467_2019_9762_MOESM15_ESM.xlsx-Fig1a-Unnamed_78
Caption: Patient clinical data (deidentified) were provided in the Supplementary Data **1**  Source Data
Genes (6): CRTC1, HCN1, INSRR, RAB37, TNFRSF21, XRCC3

Column: 41467_2019_9762_MOESM15_ESM.xlsx-Fig1a-Unnamed_79
Caption: Patient clinical data (deidentified) were provided in the Supplementary Data **1**  Source Data
Genes (6): C5orf34, CD300E, IVL, MAU2, TINAG, YY1

Column: 41467_2019_9762_MOESM15_ESM.xlsx-Fig1a-Unnamed_80
Caption: Patient clinical data (deidentified) were provided in the Supplementary Data **1**  Source Data
Genes (5): ANXA2R, BRD4, KCNJ9, OTOP3, TMEM14A

Column: 41467_2019_9762_MOESM15_ESM.xlsx-Fig1a-Unnamed_81
Caption: Patient clinical data (deidentified) were provided in the Supplementary Data **1**  Source Data
Genes (5): CASP14, DLK1, GPR142, KCNJ10, PRICKLE4

Column: 41467_2019_9762_MOESM15_ESM.xlsx-Fig1a-Unnamed_82
Caption: Patient clinical data (deidentified) were provided in the Supplementary Data **1**  Source Data
Genes (6): CCDC152, CCNK, FKBP8, KCNN3, MRPL2, ZACN

Column: 41467_2019_9762_MOESM15_ESM.xlsx-Fig1a-Unnamed_83
Caption: Patient clinical data (deidentified) were provided in the Supplementary Data **1**  Source Data
Genes (5): BTBD17, CYP39A1, LMNA, MTA1, TMEM59L

Column: 41467_2019_9762_MOESM15_ESM.xlsx-Fig1a-Unnamed_84
Caption: Patient clinical data (deidentified) were provided in the Supplementary Data **1**  Source Data
Genes (5): BAG5, CLIC5, CPSF4L, LMX1A, PGLS

Column: 41467_2019_9762_MOESM15_ESM.xlsx-Fig1a-Unnamed_86
Caption: Patient clinical data (deidentified) were provided in the Supplementary Data **1**  Source Data
Genes (5): CDC42BPB, FAM32A, LY9, PRCD, TREM1

Column: 41467_2019_9762_MOESM15_ESM.xlsx-Fig1a-Unnamed_88
Caption: Patient clinical data (deidentified) were provided in the Supplementary Data **1**  Source Data
Genes (5): CD300LD, GTPBP2, OR10H3, SMCP, TECPR2

Column: 41467_2019_9762_MOESM15_ESM.xlsx-Fig1a-Unnamed_89
Caption: Patient clinical data (deidentified) were provided in the Supplementary Data **1**  Source Data
Genes (5): CENPQ, MEF2D, OR10H2, SIVA1, TEN1

Column: 41467_2019_9762_MOESM15_ESM.xlsx-Fig1b-Unnamed_6
Caption: Patient clinical data (deidentified) were provided in the Supplementary Data **1**  Source Data
Genes (40): AAMP, ABR, ACADS, ADARB2, APLP2, ATP6V1E1, AUTS2, AZU1, CD151, CDK7, CDKN2A, CFL2, CLN8, CSMD1, CYP2E1, DEFB106A, EVI2A, FAS, FAT1, FHIT, GALR1, IDI1, KCNC3, LRBA, LRP1B, MBP, MTO1, NIPSNAP2, OR11H2, PRAMEF5, PTEN, PTPRD, TAF12, TYRP1, UBB, UBE2K, USP4, VGLL4, WWOX, ZNF331

Column: 41467_2019_9762_MOESM15_ESM.xlsx-Fig1b-Unnamed_7
Caption: Patient clinical data (deidentified) were provided in the Supplementary Data **1**  Source Data
Genes (41): ACRV1, ALDH1B1, BCL7A, BCS1L, BID, CD180, CDKN2B, CRK, DEFB107A, DNA2, DPP6, ECHS1, EDNRA, ELF1, ETS1, EVI2B, FOXD4L4, FOXP1, FRG1, HCN2, HNRNPCL1, IDI1, KDM4C, KLLN, MBP, MUC6, MYOM2, NFATC1, NFKBIA, OR4K1, PARP4, PHKG1, PIGL, POLD1, PTEN, RFC1, SLC17A5, SLC25A4, TLE5, ZMYND11, ZNF765

Column: 41467_2019_9762_MOESM15_ESM.xlsx-Fig1b-Unnamed_8
Caption: Patient clinical data (deidentified) were provided in the Supplementary Data **1**  Source Data
Genes (43): AMH, APC, APLP2, ARHGDIG, ATP12A, ATP5F1D, BSG, CASP3, CCDC71, COX6A1, DDX43, DLGAP2, DMAC1, ELAVL2, EN2, FLI1, FOXO1, HNRNPH3, IL17RA, LIPF, MTAP, MYO1C, NCOR1, NFATC1, NR1H2, NR3C2, OMG, OR4K15, OR4N4, PFKP, PGM5, PIK3R1, POLR2L, PRAMEF10, PSMA6, PSPH, RPL9, SLC11A1, SPATA31A6, TUBGCP2, WDR37, ZNF236, ZNF813

Column: 41467_2019_9762_MOESM15_ESM.xlsx-Fig1b-Unnamed_9
Caption: Patient clinical data (deidentified) were provided in the Supplementary Data **1**  Source Data
Genes (43): ACAT2, ADORA3, ALDH7A1, APOA1, ARHGEF10, ATP5F1D, AZU1, BCL2L13, CDC34, CDK8, CH25H, CTDP1, DCTD, DIP2C, DUX4, EIF2B1, EPHA3, FAM90A7, HBA1, KCNJ1, KHDC1, KLHDC8B, LURAP1L, MED18, MNX1, MTAP, MTNR1A, MTRF1, NAPSA, OR4N2, PITRM1, PRAMEF8, RAD17, RPLP2, RPS3A, SHB, SRGN, SRP54, SUMF2, UGDH, VIL1, YWHAE, ZNF236

Column: 41467_2019_9762_MOESM15_ESM.xlsx-Fig1b-Unnamed_10
Caption: Patient clinical data (deidentified) were provided in the Supplementary Data **1**  Source Data
Genes (43): AKAP6, ALDH7A1, ALX3, AP2A2, APOA4, CAMLG, CCR6, CDX2, CFD, CGAS, CHCHD2, CIRBP, CTDP1, DUX4, F11, FAM90A8, GBE1, GTF2H3, HBA2, HCN2, HTR5A, IHO1, KBTBD11, KCNJ5, LARP4B, LIAS, MYH14, OR4K2, POTEB, PRAMEF4, RNLS, SLC25A15, SLC25A16, TAF9, TALDO1, TIMM22, TMEM121B, TRNAU1AP, TRPV2, ZMYND11, ZNF142, ZNF516, ZNF658

Column: 41467_2019_9762_MOESM15_ESM.xlsx-Fig1b-Unnamed_11
Caption: Patient clinical data (deidentified) were provided in the Supplementary Data **1**  Source Data
Genes (44): ACSL1, AMPD1, APOC3, BSG, C3orf62, CALY, CAMLG, CD109, CDO1, CNOT9, CNTNAP3, CSNK1G2, DDX21, DMRTA1, ELANE, ESR1, FAM90A18, FBXO25, FGF9, GEMIN4, GPR27, GTPBP4, HBM, HDHD5, HPD, INSIG1, MAB21L2, MRPS17, MRPS31, NFRKB, PDS5A, PHACTR4, POTEG, PRAMEF11, PRORP, RHOG, SLC30A5, STAMBPL1, TSHZ1, TSPAN4, TTC19, WDR37, ZNF516, ZNF761

Column: 41467_2019_9762_MOESM15_ESM.xlsx-Fig1b-Unnamed_12
Caption: Patient clinical data (deidentified) were provided in the Supplementary Data **1**  Source Data
Genes (43): ACP3, AMPD2, AP3S1, ARCN1, ART1, ATAD1, BAGE, BAZ1A, CD14, CDC34, CENPH, CSMD1, DEAF1, DIP2C, DPRX, EFNA2, FAM90A9, FAT1, FLT1, GLOD4, GPR31, GZMM, HBQ1, HTR1F, IFNE, KHDC3L, LANCL2, MSI1, MTG1, N4BP2, OPCML, OR11H12, OR4M2, PNKD, PRAMEF6, PTPRN2, SESN2, SIRT1, SLC25A51, TMEM184C, TXNL4A, WBP4, ZFP42

Column: 41467_2019_9762_MOESM15_ESM.xlsx-Fig1b-Unnamed_13
Caption: Patient clinical data (deidentified) were provided in the Supplementary Data **1**  Source Data
Genes (42): ADCY5, ADNP2, ANG, ANKRD22, ARHGAP10, ASCL2, CDC25C, CECR2, CEND1, CIRBP, CSF2, CXADR, DPPA5, FAM90A10, FLT3, FRG1, FXYD2, GAMT, HBZ, HERC4, IDI2, IGF2R, KGD4, LARP4B, MBP, MITF, MRM3, NAA16, OR4Q3, P2RX4, PALM, PPP2R3C, RHOC, SHH, ST14, STK36, SYCE1, TDRP, TRIML2, VOPP1, WDR19, ZSWIM7

Column: 41467_2019_9762_MOESM15_ESM.xlsx-Fig1b-Unnamed_14
Caption: Patient clinical data (deidentified) were provided in the Supplementary Data **1**  Source Data
Genes (42): ADA2, ADPRH, APEX1, ARVCF, ATP1A1, ATP5IF1, BARX2, CARS1, CDO1, CENPV, CNN2, CNTN3, CSNK1G3, CXCR5, DEFB107B, EAPP, ERICH1, GJA3, GNA11, GTPBP4, ING2, KBTBD7, KCNG2, KHDC1, KIF25, KIFBP, KLB, LIPJ, MARVELD2, MPG, NXN, OR4M1, P2RX7, PIDD1, POLRMT, PRAMEF7, PRAP1, TMPRSS15, TTC29, USP37, VIPR2, ZNG1E

Column: 41467_2019_9762_MOESM15_ESM.xlsx-Fig1b-Unnamed_15
Caption: Patient clinical data (deidentified) were provided in the Supplementary Data **1**  Source Data
Genes (43): ACTC1, ADORA3, ALCAM, AP3S1, ARF6, ARHGAP32, ATP5PB, ATP6V1E1, CBL, CCDC125, CD81, CFD, CTDSP1, CTNNA3, DEFB106B, DMXL1, FOXD4L3, GJB2, GNA15, HSPA13, IRF2, KBTBD6, LPA, LRRC75A, NME4, OOEP, PLA2G1B, PNPLA2, POTEM, POU1F1, PRMT9, PRTN3, RAB42, SALL3, SLC25A18, SMIM14, SNX6, TRARG1, TUBB8, XRCC2, ZNF511, ZNF596, ZNF713

Column: 41467_2019_9762_MOESM15_ESM.xlsx-Fig1b-Unnamed_16
Caption: Patient clinical data (deidentified) were provided in the Supplementary Data **1**  Source Data
Genes (39): ADAMTS8, ADRA1B, AGL, APBA2, ARHGAP5, ARID3A, ATP6V1A, BHLHA9, BID, CAPN15, CAPZA1, CD151, CD3D, CSF2, DEFB105B, EPS8L2, FBN2, GNG7, GPR12, IDI2, IGFBPL1, KHDC1L, KLKB1, LIPM, MAS1, MAST4, NPAS3, PAOX, PRAMEF22, PROS1, PSMD9, PTBP1, RBFA, RUFY2, SH3D19, TMBIM1, TPTE, TRIML1, UBE3C

Column: 41467_2019_9762_MOESM15_ESM.xlsx-Fig1b-Unnamed_17
Caption: Patient clinical data (deidentified) were provided in the Supplementary Data **1**  Source Data
Genes (36): ALX3, BCL2L2, BNIP1, CASQ2, CASR, CCAR1, CD3E, CDKN1C, CHID1, COMT, CSNK1G3, DCLK2, DNAJB6, EFNA2, FAM90A14, FUOM, GDF9, GOLGA6L6, GTF3A, IGSF9B, INSM2, LIPK, MADCAM1, MAP3K4, MKNK2, MTNR1A, NRIP1, OCLN, OR4F21, PXN, RNF25, ROBO1, SLC66A2, SSTR5, TRIM23, TUBB8

Column: 41467_2019_9762_MOESM15_ESM.xlsx-Fig1b-Unnamed_18
Caption: Patient clinical data (deidentified) were provided in the Supplementary Data **1**  Source Data
Genes (34): AFDN, AMPD1, ARSB, BMP4, BTG3, BUB1B, CANX, CBLB, CD2, CD3G, CRKL, CTNNA1, CTSD, DNAJC12, EGLN3, ELANE, FAM90A19, GPX4, HINT1, LIPN, MED16, NCAPD3, NPRL3, PARD6G, PAXIP1, PDX1, PLCD4, PRSS48, ROBO2, RPLP0, SLC25A22, SPATA31A5, TLR3, TTL

Column: 41467_2019_9762_MOESM15_ESM.xlsx-Fig1b-Unnamed_19
Caption: Patient clinical data (deidentified) were provided in the Supplementary Data **1**  Source Data
Genes (34): ACAD8, AMPD2, AXIN1, BHMT, CAPN3, CCNG1, CD53, CD80, CDKN3, CGGBP1, CHEK1, CLIP1, CNTNAP3B, DMXL1, DRD4, FHIP1A, FRG2, FRG2B, FSTL3, GADD45B, GPBAR1, GPX4, HSD17B4, KLLN, MIPEP, NCAPG2, OPRM1, PBLD, PTGR3, SMIM21, SORBS2, SPATA31A6, SPTSSA, USP25

Column: 41467_2019_9762_MOESM15_ESM.xlsx-Fig1b-Unnamed_20
Caption: Patient clinical data (deidentified) were provided in the Supplementary Data **1**  Source Data
Genes (28): ALPL, B3GAT1, BTF3, CATIP, CD58, CD86, CEBPE, CHRM5, CLTB, CRACR2B, DDX50, DDX6, DIAPH1, DUSP8, DYNC2I1, GSC2, GZMM, HNF1A, HSPA4, NFIC, PABPC3, PDZRN3, PRKN, RBM11, RGS11, SHC2, SMIM21, SPRN

Column: 41467_2019_9762_MOESM15_ESM.xlsx-Fig1b-Unnamed_21
Caption: Patient clinical data (deidentified) were provided in the Supplementary Data **1**  Source Data
Genes (29): ACTR3B, ADH1A, AMY2A, ATP9B, CAST, CD47, CDK2AP1, CFL2, CHI3L2, CHRNA7, DPAGT1, DPYSL3, FAM149A, FAM177A1, FGF22, FRMD4B, HBB, IL3, NKX2-5, OAZ1, PALM, PCMT1, RERE, RHBDL1, SERPIND1, TET1, TMEM80, UBL3, ZBTB44

Column: 41467_2019_9762_MOESM15_ESM.xlsx-Fig1b-Unnamed_22
Caption: Patient clinical data (deidentified) were provided in the Supplementary Data **1**  Source Data
Genes (27): ADH1B, AKR1B1, AMY2B, C1QA, CCNB1, CMA1, COL8A1, CSF1, DBN1, DENR, ESYT2, ETS1, GABRA5, GATD1, HBEGF, HSBP1L1, IL4, MYPN, PDCD2, PDLIM3, PI4KA, PIGQ, POLR2E, RNF126, RNF6, RYBP, THYN1

Column: 41467_2019_9762_MOESM15_ESM.xlsx-Fig1b-Unnamed_23
Caption: Patient clinical data (deidentified) were provided in the Supplementary Data **1**  Source Data
Genes (28): ADH1C, ARF5, ATP9B, C1QB, C21orf91, CCNH, CELSR2, CHMP2B, CLDN22, CPOX, DOCK2, EGR1, FLI1, GABRB3, HBD, IL5, LMBR1, LTB4R, NTM, OASL, PLG, PLPPR3, POLRMT, RAB11FIP3, RHOC, RPL21, RPS15, STOX1

Column: 41467_2019_9762_MOESM15_ESM.xlsx-Fig1b-Unnamed_24
Caption: Patient clinical data (deidentified) were provided in the Supplementary Data **1**  Source Data
Genes (28): ADH4, ATOH7, ATP1A1, C1QC, CDK7, CSTA, CTSG, DRD1, DYNLL1, ETF1, FOXP1, GABRG3, GNAI3, HBG1, HSBP1L1, IL9, MSLN, OPN1SW, PRDM10, PRODH, PRTN3, PSMB1, R3HDM4, SAMSN1, SGCG, SGTA, SLC37A4, UFSP2

Column: 41467_2019_9762_MOESM15_ESM.xlsx-Fig1b-Unnamed_25
Caption: Patient clinical data (deidentified) were provided in the Supplementary Data **1**  Source Data
Genes (28): AAMP, ACADSB, ADH5, ATP5PB, BPGM, CA6, CDKN2AIP, CETN3, DAD1, DRD3, DUSP1, FBN2, GANC, GNAT2, GRIK4, HRAS, IL13, NOM1, PTBP1, RANBP1, REEP3, RPS6KA2, SLC7A1, SRSF9, STK11, STUB1, TP53AIP1, TPGS1

Column: 41467_2019_9762_MOESM15_ESM.xlsx-Fig1b-Unnamed_26
Caption: Patient clinical data (deidentified) were provided in the Supplementary Data **1**  Source Data
Genes (28): ACADL, ACTA2, ADH6, BCL9, BRAF, CAPZB, CHD1, CHODL, COCH, EBF1, EPHA3, FGF1, GCHFR, GSTM1, H2AX, HCAR3, IGF2, IRF1, JAM3, LRRTM3, MISP, MRPL28, SHQ1, SLC22A1, SLC7A4, STK11, TCF3, TUBA3C

Column: 41467_2019_9762_MOESM15_ESM.xlsx-Fig1b-Unnamed_27
Caption: Patient clinical data (deidentified) were provided in the Supplementary Data **1**  Source Data
Genes (27): ADAM8, ADH7, AGXT, C2CD4C, CALD1, CAPZA1, CASP9, CKMT2, DECR2, EPHB1, F12, FKBP3, GDF9, GLB1L2, GSTM2, HIP1R, HMBS, INS, KCNN2, LRP2BP, MADCAM1, RNF32, SLC22A3, SLC25A1, THOP1, ZMYM2, ZNF654

Column: 41467_2019_9762_MOESM15_ESM.xlsx-Fig1b-Unnamed_28
Caption: Patient clinical data (deidentified) were provided in the Supplementary Data **1**  Source Data
Genes (27): ADD3, ALPI, ANK2, CABP1, CALU, CASQ2, CIMAP1D, ERCC8, FABP6, FOXG1, GAP43, GFRA3, GSTM3, HSPA8, IFT88, IRF7, ITPKA, LECT2, LIPI, PLPP2, PROK2, RUNX3, SLC22A2, SOX8, TBX1, TLE2, VPS26B

Column: 41467_2019_9762_MOESM15_ESM.xlsx-Fig1b-Unnamed_29
Caption: Patient clinical data (deidentified) were provided in the Supplementary Data **1**  Source Data
Genes (27): ADRA2A, ALPP, CAPZA2, CD2, CLDN5, COX7C, FGFR4, GATA2, GLB1L3, GMFB, GSTM4, IL10RA, IVD, KCNQ1, KNTC1, LMNB1, MED16, MTMR6, NR3C1, POLR3K, PPP4R2, PRSS57, RBM33, SF3A2, SOD2, STOX2, TNFRSF8

Column: 41467_2019_9762_MOESM15_ESM.xlsx-Fig1b-Unnamed_30
Caption: Patient clinical data (deidentified) were provided in the Supplementary Data **1**  Source Data
Genes (27): ADRB1, ALPG, ANXA5, ARL13B, CASP2, CD53, CDA, CFAP97, CRHBP, FOXI1, FSTL3, GBE1, GNG13, GSTM5, GZMH, HARS1, HIRA, LOX, LSP1, LTK, MLEC, POTED, S1PR4, STT3A, TBXT, TMEM45B, ZMYM5

Column: 41467_2019_9762_MOESM15_ESM.xlsx-Fig1b-Unnamed_31
Caption: Patient clinical data (deidentified) were provided in the Supplementary Data **1**  Source Data
Genes (27): ABCA7, ADAMTS15, AP3D1, ATIC, CADM2, CAMK2D, CAV1, CD58, CDK11B, CNPY1, FAS, FLT4, GOLGB1, GZMB, HAPLN1, HINT1, HMGCS2, KCNJ1, LUC7L, MEIS2, MUC2, NUP58, RNF10, SMAD5, TBP, TRAPPC11, UBE2L3

Column: 41467_2019_9762_MOESM15_ESM.xlsx-Fig1b-Unnamed_32
Caption: Patient clinical data (deidentified) were provided in the Supplementary Data **1**  Source Data
Genes (25): APC2, ARL3, C3orf38, CASP6, CAV2, CDC42, CENPU, CHI3L2, FOXA1, GABRA1, GP9, HSD17B4, HSD3B1, KCNJ5, KIF1A, MCC, MPHOSPH9, MUC6, RAB40C, SAP18, SBNO2, TCP1, TRPM1, UFD1, VCAN

Column: 41467_2019_9762_MOESM15_ESM.xlsx-Fig1b-Unnamed_33
Caption: Patient clinical data (deidentified) were provided in the Supplementary Data **1**  Source Data
Genes (26): ABCA7, ARHGAP45, BARD1, BMPR1A, CAMKK2, CCNA2, CD52, CDK5, COL11A1, DHFR, EIF4E3, GABRA6, GJB6, GPR15, HNRNPC, HSD3B2, HSPA4, NAP1L4, NDN, NEUROG1, PGAP6, SPATA19, VWA5A, WWC2, ZNF74, ZNG1F

Column: 41467_2019_9762_MOESM15_ESM.xlsx-Fig1b-Unnamed_34
Caption: Patient clinical data (deidentified) were provided in the Supplementary Data **1**  Source Data
Genes (26): BCS1L, BNIP3, CFTR, CHTF18, CSF1, DGCR6, DYNLT2, EFNA5, FOXD4L6, GABRB2, GSK3B, HSPA9, IGSF3, LRBA, MCAM, MGAT2, NUP98, OCA2, PGGT1B, RCC1, SHC2, SNX25, TMED2, UQCR11, VGLL3, WASF3

Column: 41467_2019_9762_MOESM15_ESM.xlsx-Fig1b-Unnamed_35
Caption: Patient clinical data (deidentified) were provided in the Supplementary Data **1**  Source Data
Genes (27): BOK, CASP7, CHRM2, CLCN6, CLGN, DBT, DYNLT1, F2R, FGF22, FOXD4L5, GABRG2, GCN1, GTF2E1, HTR4, KCNA2, KMT2A, LZTR1, MIA2, MTUS2, PITX1, PLCB2, RHBDF1, SBNO2, SLC67A1, SNX19, STX19, ZFP42

Column: 41467_2019_9762_MOESM15_ESM.xlsx-Fig1b-Unnamed_36
Caption: Patient clinical data (deidentified) were provided in the Supplementary Data **1**  Source Data
Genes (23): ARHGAP45, CENPE, CHRND, CIAO3, CLCN1, CLCNKA, CLTCL1, DPYD, ENPP6, ENTPD1, F2RL1, GABRP, HCLS1, IK, KCNA3, MMP14, NFRKB, PPIC, RAB35, RAD51, SACS, SPMAP2, THBS2

Column: 41467_2019_9762_MOESM15_ESM.xlsx-Fig1b-Unnamed_37
Caption: Patient clinical data (deidentified) were provided in the Supplementary Data **1**  Source Data
Genes (23): CHRNG, CHUK, CLCNKB, CPA1, CTSO, ESS2, EZR, F2RL2, GRK6, GXYLT2, HGD, IL3, KCNA10, LATS2, MIER2, MYH6, NRGN, POLR2L, PPP2CA, RYR3, S1PR1, SNRNP35, TIMM13

Column: 41467_2019_9762_MOESM15_ESM.xlsx-Fig1b-Unnamed_38
Caption: Patient clinical data (deidentified) were provided in the Supplementary Data **1**  Source Data
Genes (25): ABCC2, CDC45, CELSR2, CNR2, COL4A3, CPA2, DAZAP1, EDNRA, FAM174C, FER, GRM6, HTR1F, IL4, KCNC4, MLXIP, MYH7, OPCML, PDIA2, PSMD13, RWDD4, SCG5, SKP1, SPATA31A3, VIP, ZNF717

Column: 41467_2019_9762_MOESM15_ESM.xlsx-Fig1b-Unnamed_39
Caption: Patient clinical data (deidentified) were provided in the Supplementary Data **1**  Source Data
Genes (25): COL17A1, COL4A4, CORT, DPP6, EGF, EXTL2, FOXD1, FRG2C, HK3, IL5, ITGB5, KCND3, LMF1, NEDD8, P2RX6, PAFAH1B2, POLR1D, PRIMPOL, RNASET2, RNF126, RNH1, SETD1B, SLC12A2, SLC39A3, SNRPN

Column: 41467_2019_9762_MOESM15_ESM.xlsx-Fig1b-Unnamed_40
Caption: Patient clinical data (deidentified) were provided in the Supplementary Data **1**  Source Data
Genes (25): ADD1, ANTKMT, COL6A3, COX15, CRYL1, DDOST, EIF4E, EN2, FCGR1A, GLRX, HMMR, IL9, KPNA1, LSM7, MOV10, MRPL23, NECTIN1, NFATC4, SIRT4, SLC22A4, SNAP29, SPINT1, SYNJ2, TRIML2, WDR18

Column: 41467_2019_9762_MOESM15_ESM.xlsx-Fig1b-Unnamed_41
Caption: Patient clinical data (deidentified) were provided in the Supplementary Data **1**  Source Data
Genes (23): ABCB9, ADH1A, CCDC110, CPN1, CPS1, DFFA, DGCR2, ELF2, EPHA1, GTF2H2, HNRNPAB, IL13, LATS1, MBD3, METRN, NFKBIA, NGF, PLPPR3, POMP, RPLP2, RPS25, SLC22A5, SRP14

Column: 41467_2019_9762_MOESM15_ESM.xlsx-Fig1b-Unnamed_42
Caption: Patient clinical data (deidentified) were provided in the Supplementary Data **1**  Source Data
Genes (25): ADH1B, ATP6V0A2, ATP8A2, CREB1, CTBP2, CYP4V2, DFFB, ENPEP, EPHB6, FMO5, GZMA, HNRNPH1, IRF1, MCM2, NHLH2, NOVA1, OR4F17, PCSK4, QKI, RRM1, SC5D, SNRNP25, SNX2, THBS1, TXNRD2

Column: 41467_2019_9762_MOESM15_ESM.xlsx-Fig1b-Unnamed_43
Caption: Patient clinical data (deidentified) were provided in the Supplementary Data **1**  Source Data
Genes (25): ADH1C, CD200, CRYBA2, CYP2C19, DVL1, ETFDH, EZH2, FAM174C, FAM234A, GJA5, GZMK, HCAR1, HRH2, IL17D, KCNN2, KISS1R, NOTCH2, PNP, SCN2B, SCT, SPOCK1, TJP1, TRIML1, USP18, WTAP

Column: 41467_2019_9762_MOESM15_ESM.xlsx-Fig1b-Unnamed_44
Caption: Patient clinical data (deidentified) were provided in the Supplementary Data **1**  Source Data
Genes (25): ADH4, AKAP12, ANKRD37, ARL6IP4, CRYGA, CYP2C8, E2F2, FABP2, FLNC, GJA8, HEXB, HIC2, IL12B, LECT2, MIDN, MPHOSPH8, MYLK, NRAS, NRL, PLEKHJ1, SCN4B, SRP19, TRIM21, TYRO3, WDR24

Column: 41467_2019_9762_MOESM15_ESM.xlsx-Fig1b-Unnamed_45
Caption: Patient clinical data (deidentified) were provided in the Supplementary Data **1**  Source Data
Genes (25): ADH5, BTBD2, CRYGB, CYP2C9, ECE1, FGA, GBX1, GNAI3, HAGHL, HELT, HMGCR, ITK, LMNB1, NCK1, OVGP1, OXA1L, POP5, PSPC1, R3HDM4, ST3GAL4, STIM1, TCF7, TSSK2, UBE3A, UST

Column: 41467_2019_9762_MOESM15_ESM.xlsx-Fig1b-Unnamed_46
Caption: Patient clinical data (deidentified) were provided in the Supplementary Data **1**  Source Data
Genes (24): ADH6, ANAPC5, CRYGC, CYP2C18, FGB, GNAT2, GPR37, HTR1A, KCNMB1, LOX, MEGF6, METTL26, MKRN3, NCLN, NDUFB4, PAX9, PDE10A, PSMA5, SDF2L1, SORL1, TALDO1, TGFBI, TMEM259, TNFRSF19

Column: 41467_2019_9762_MOESM15_ESM.xlsx-Fig1b-Unnamed_47
Caption: Patient clinical data (deidentified) were provided in the Supplementary Data **1**  Source Data
Genes (24): ADH7, CFAP96, CPAP, CRYGD, CYP2E1, EPHA2, FGF2, GRM8, GSTM1, IL6ST, KATNA1, LCP2, MCRIP2, PCCB, PCK2, PPIL2, PTGFRN, SMAD5, SPPL2B, SRPRA, TH, TPGS1, TRIAP1, UBE2B

Column: 41467_2019_9762_MOESM15_ESM.xlsx-Fig1b-Unnamed_48
Caption: Patient clinical data (deidentified) were provided in the Supplementary Data **1**  Source Data
Genes (25): ADRA2C, CEP43, CYP17A1, CYP27A1, ENO1, FGG, FRG2, GRIN3B, GSTM2, IL17RA, ISL1, JMJD7-PLA2G4B, LTC4S, MNX1, NDUFA2, PLXNA1, PNN, RAP1A, REXO1, RHOF, RHOT2, RNF17, ST14, TSPAN4, VDAC1
